Paper: PMC11361961
Gene lists read by software from the paper's tables and supplementary files (Rummagene). Names were converted to human gene symbols, whatever the organism studied; row order is not kept.

Column: Table1.docx-0-Gene
Genes (52): WFS1, PTF1A, MAFA, PAX6, PPARG, NKX2-2, HNF4A, MANF, GLIS3, ONECUT1, IER3IP1, CISD2, CNOT1, GATA4, EIF2B1, NEUROG3, MNX1, EIF2AK3, ZFP57, FOXP3, GATA6, SLC19A2, YIPF5, FOXA2, RFX6, AIRE, STAT5B, ABCC8, KCNK16, DNAJC3, PCBD1, IRS1, STAT1, HNF1B, IL2RA, NEUROD1, GCK, APPL1, PPP1R15B, TRMT10A, CEL, PDX1, LRBA, STAT3, CDKN1C, HNF1A, SLC2A2, INS, MIA3, INSR, LMNA, KCNJ11

Column: Table4.docx-0-Gene
Genes (6): INSR, LMNA, KCNJ11, HNF1A, NEUROD1, GCK
